Gene lists read by software from the paper's tables and supplementary files (Rummagene). Names were converted to human gene symbols, whatever the organism studied; row order is not kept.

Genes (208): A2M, ABCA2, ABCA7, ADAM10, ADCYAP1, ADGRL3, ADM, AGER, ALOX5, ANK3, APAF1, APBA1, APBA2, APBB3, APH1B, APOC1, APOE, APP, BACE1, BAG1, BCHE, BDNF, BECN1, BSCL2, C1QA, C3, C4B, CACNA1B, CALHM1, CAMK2A, CASP1, CASP3, CASP4, CCK, CCR2, CD2AP, CD33, CD40, CDK5, CDK5R1, CERS1, CETP, CHRNA6, CHRNA7, CLOCK, CLU, CNPY3, COL25A1, CPLX2, CR1, CREB1, CRH, CRHR1, CRHR2, CSNK1D, CST3, CTNNA3, CUTA, CYP19A1, CYP46A1, DBH, DBN1, DHCR24, DMBX1, DRD1, DRD2, DRD3, DRD4, DYRK1A, ECE1, ECE2, EFHD2, EOMES, EPHB2, ESR2, FAS, FEV, GAB2, GABRA2, GABRD, GAL, GAPDH, GMIP, GNAL, GNB5, GPR3, GPR88, GRIN1, GSAP, GSK3B, GTF2I, GUCY2C, HCRT, HDAC2, HDC, HFE, HLA-A, HMOX1, HSD11B1, HTR1A, HTR1B, HTR2A, HTR2B, HTR2C, IDE, IFNA1, IGF1, IL1A, KCNIP3, KCNJ10, KCNJ11, KMO, LILRB2, LRP1, LRRC7, LRRTM3, MAOA, MAPT, MBD1, MCHR1, MEOX2, MFSD2A, MME, MPO, MTHFR, NCSTN, NEDD4L, NGB, NLRP3, NOS1, NOS2, NPY, NR2E1, NRG1, NRN1, NTRK2, NTRK3, NUMB, OLR1, OPN4, OTX2, OXT, OXTR, PCDHAC2, PDGFRB, PENK, PER3, PICALM, PIN1, PLAU, PLCB1, PLD1, PLD3, PNPLA6, PPARGC1A, PPIF, PQBP1, PRICKLE2, PRKCE, PRKCZ, PRNP, PSEN1, PSEN2, PTCHD1, PTGER1, PUM1, PYCARD, QPCT, RCAN1, REST, RHOA, ROCK1, RPS6KA3, S100A10, S100B, SELP, SERPINA3, SIRT1, SLC6A15, SLC6A3, SLC6A4, SNAP25, SOAT1, SORCS1, SORL1, SYNE2, TACR1, TF, TFCP2, TGFB1, TGFBR2, THRB, TMEM59, TNF, TP73, TPH2, TREM2, TREML2, TRPM7, TSHZ3, TUBB2B, UBB, UBQLN1, VEGFA, VGF, VLDLR, WDR47, ZFHX2
Column: pone.0226021.s001.xlsx-Sheet2-Gene
Caption: (The details are provided in **S1 Table**)  Selective genes associated with AD and each BPSD domain.(XLSX)  Click here for additional data file

Paper: PMC6968845
